Paper: PMC5094985
Gene lists read by software from the paper's tables and supplementary files (Rummagene). Names were converted to human gene symbols, whatever the organism studied; row order is not kept.

Column: oncotarget-07-36092.nxml--Gene_Names
Caption: BCGD, after removing 11 genes which are not included in the common network (Table **2**)  Seed genes were collected from the breast cancer gene database (BCGD)PLAUVIMAPCBCL2THRAEGFRERBB3NF2FGFR1KITMDM2METMYCERBB2
Genes (15): MSH2, CDKN2C, PLG, CDKN2D, CDKN2A, AKT2, CTSD, CCND1, NCOA3, ATM, BRCA2, BRCA1, TFAP2C, ESR1, CDKN2B

Column: oncotarget-07-36092.nxml--Unnamed_1
Genes (14): KRAS, MYCL, FGF3, COL18A1, NME1, FGFR4, TSG101, HRAS, MLH1, PTPRF, MCC, IGF1R, IGF2R, GRB7

Column: oncotarget-07-36092.nxml--Unnamed_2
Genes (14): SSTR5, SSTR2, FGF4, PHB1, PGR, PTPN1, RB1, PRL, PLAT, SRC, SSTR3, CTTN, TP53, TGFA

Column: oncotarget-07-36092.nxml--Unnamed_3
Genes (14): ERBB2, NF2, FGFR1, PLAU, EGFR, KIT, BCL2, ERBB3, MDM2, THRA, MYC, MET, VIM, APC
